Source: Rummagene, which extracts columns of genes from supplementary tables. Genes are given as human symbols even where the study used another organism, and not in the table's order.

Genes (6): AKT1 BRAF EGFR KRAS NRAS PIK3CA
Column: v1.xml-Table_2-Gene

Paper: PMC3487403
